Source: Rummagene, which extracts columns of genes from supplementary tables. Genes are given as human symbols even where the study used another organism, and not in the table's order.

Genes (349): RBM23, SLC39A1, RNF149, FAM53C, EGLN1, IFITM2, MMP9, ROPN1L, N4BP1, SIGLEC5, PRR14, PRR13, TRAFD1, APH1B, TXNRD1, MOB3A, NEDD9, CAP1, PFKFB3, ETS2, ADAR, TOM1, LRCH4, LPAR2, USF1, NIBAN1, DTX2, TPD52L2, FGR, GRB2, MBD6, NCSTN, DYSF, TLR6, SELL, ITGB2, TNFRSF10B, MAPK3, PADI4, MIDN, SNX11, ZNF787, ALOX5AP, WHR1, TRIM8, IL17RA, REM2, ARID3A, ZMYND11, MPZL1, DEF8, PACSIN2, CYTH4, IL4R, KCNJ2, SIPA1L2, FRAT2, CBL, PCNX1, ITPRIP, MLX, ICAM3, TSEN34, RGL4, ABR, B9D2, C1RL, LILRA5, RAF1, ANPEP, DIP2B, RHOG, MKNK1, ZNFX1, RBMS1, HCAR3, SIRPA, SLC11A1, FRAT1, ZFAND3, ARHGAP9, CD300LB, MTARC1, ADGRG3, ZNF746, MAPK1, RGS14, ZNF467, PLEKHG3, DOCK5, MMP25, ZNF341, ADAM19, RALB, TM9SF1, P2RY13, IMPA2, SUSD6, PFKFB4, MYBPC3, RBCK1, ZNF106, LAT2, NSFL1C, TRIM25, RIPOR2, SMAP2, CA4, TMEM184B, B4GALT5, SLC43A2, TREML2, ZDHHC18, SH3GLB1, CAMK2G, ST3GAL4, CD300A, PLAUR, FBXL13, SH3BP5L, SLC12A9, LTBR, FPR1, HCLS1, MANSC1, PPP1R18, TNFSF14, PROK2, UBN1, CDA, NEU1, XPO6, AP1G1, NCF4, THOC5, PAK1, TMX4, ALPK1, NADK, PGD, ACSS2, CKAP4, RRP12, SLC31A2, RAB7A, ATG2A, SCYL1, BCL3, LITAF, KLHL21, SP1, MAST3, LPCAT3, CSRNP1, H2AC18, LAPTM5, NLRP12, VAV1, ASAP1, MTMR3, RPS6KA1, SLC2A3, MANBA, CSNK1D, SEC14L1, ANKS1A, SLC19A1, CRK, DAPK2, H3-3A, EFHD2, ATP6V1B2, SEMA4A, MAK, DHRS12, SLC26A8, CLEC4E, PTAFR, LYN, LILRB3, ITGAX, IER3, ARHGAP26, HSH2D, DAZAP2, QTGAL, NFYC, PTPRE, CPQ, HLX, PHC2, STX3, RFX2, RERE, MXD1, BCL6, PISD, SLC15A3, CEBPB, FAM131A, STAT3, SPI1, RAB24, ULK1, ATG16L2, ATP6V0B, GLIPR2, EXTL3, TGFA, LRG1, CXCL16, ST3GAL2, TRIM21, AHCTF1, NCOA1, IL1RN, KATNIP, MSRB1, SNX27, FLOT2, GAB2, IL1B, KIF1B, NLRX1, CTBS, JAML, TREM1, S100A11, MBOAT7, RNF19B, DPEP3, TRANK1, ADM, RPUSD4, PHF21A, EGLN2, IQSEC1, QPCT, TMEM140, MYADM, ACOX1, MYO1F, OPRL1, GABARAPL1, NINJ1, PDLIM7, SERTAD3, C5AR1, TBXAS1, TGM3, F5, FLOT1, CHMP2A, FCGR3B, SIRPD, PRKCD, ZBTB34, OSM, VMP1, CHST15, RAB11FIP1, MME, ITGA5, SULF2, DENND5A, CSF3R, SOD2, TIMP2, TLR5, RTN3, DHX34, IFNAR1, TRPC4AP, IGF2R, TNFAIP2, CRISPLD2, MVP, IL1R2, ARAP3, LILRB2, SLC9A8, XKR8, ZNF319, RNF31, ZNF438, ST6GALNAC2, PGS1, ZNF516, SIGLEC9, ZSWIM4, KCNJ15, LASP1, HCK, TCIRG1, MARK2, KDM6B, H2AC20, ZSWIM8, IMPDH1, YIPF1, UBTD1, ABCC5, NDEL1, MYD88, NLRP3, NUAK2, SORL1, AQP9, TBC1D14, TYROBP, COP1, PLPPR2, APBB1IP, CEACAM3, RNF24, FES, TNFRSF1A, DGAT1, PYCARD, NECAB2, BASP1, NACC2, PIK3CD, ARHGAP25, ATP6V0D1, NARF, STK40, NOTCH1, TRERF1, SLC45A4, DENND3, AGO4, ALPL, ASPRV1, WLS, TALDO1, ATF6, REXO2, SLC16A3, MX2, LRRC25, ENTPD1, ZYX, TOMM70, FAM117B, PITPNA, VPS8, DGCR2, SSH2
Column: 13059_2017_1279_MOESM9_ESM.xlsx-Cis_Trans_eQTLs_GIMA-Unnamed_1
Caption: identified for the viral response module (VRM; Fig. 2a; Table 2). The strongest mQTL, rs18271057**9**  Module trans eQTLs. (XLSX 258 kb)

Genes (88): TREML1, CXCL5, WASF3, HEXIM2, PRDX6, LIMS1, ST3GAL3, GP9, CLDN5, H3C10, MPL, CTDSPL, SLA2, VCL, SAMD14, ACSBG1, SEC14L5, CAPN11, CPNE5, VWF, F13A1, CDC14B, HOMER2, CALD1, ATP9A, ALOX12, LMNA, ABLIM3, TFPI, PRUNE1, PTCRA, TUBA8, FRMD3, CD151, CMTM5, TSC22D1, JAM3, ITGB5, ITGA2B, GAS2L1, PDLIM1, NEXN, ILK, THBS1, TAX1BP3, MGAT4B, SH3BGRL2, RBPMS2, PDE5A, GP6, NRGN, SLC8A3, PARVB, TNNC2, ITGB3, NT5M, MMRN1, PLOD2, TMEM40, ACRBP, ESAM, TNFSF4, MYL9, CABP5, CTTN, GUCY1A1, F2RL3, TSPAN9, CAVIN2, PTGS1, MGLL, TPM4, DAB2, TUBB1, ABCC3, ANO6, SPARC, MYLK, RUFY1, CLEC1B, AQP10, SPOCD1, CDKN1A, NFIB, H3C7, FERMT3, SLC6A4, PF4V1
Column: 13059_2017_1279_MOESM9_ESM.xlsx-Trans_eQTLs_PM-Unnamed_1
Caption: identified for the viral response module (VRM; Fig. 2a; Table 2). The strongest mQTL, rs18271057**9**  Module trans eQTLs. (XLSX 258 kb)

Genes (82): ETV7, SP110, ISG20, GBP2, LGALS3BP, SRBD1, SERPING1, PARP12, GCH1, CCL2, IRF9, IFI6, ZBP1, SAMD9L, ANKRD22, RIGI, PATL1, VAMP5, DHX58, RAB8A, LAP3, IFITM1, GBP1, IFI44, NT5C3A, BATF2, EPSTI1, CASP1, IFI16, UBE2L6, IFI35, TNFSF10, GBP4, SHISA5, PARP14, TNFSF13B, DDX60, PARP9, TRIM6, TOR1B, AIM2, SCO2, ATF3, PLSCR1, HERC5, TAP2, OAS2, HES4, EIF2AK2, OASL, TAP1, XAF1, OTOF, IFIT2, STAT2, IFIT5, LAMP3, IFIT3, BST2, ISG15, CMPK2, RTP4, DTX3L, IFIT1, ANKFY1, MX1, HELZ2, OAS1, APOL6, FBXO6, LY6E, IFI44L, HERC6, OAS3, TRIM22, TDRD7, TIMM10, STAT1, NTNG2, GBP6, RSAD2, CXCL10
Column: 13059_2017_1279_MOESM9_ESM.xlsx-Trans_eQTLs_VRM-Unnamed_1
Caption: identified for the viral response module (VRM; Fig. 2a; Table 2). The strongest mQTL, rs18271057**9**  Module trans eQTLs. (XLSX 258 kb)

Genes (37): BANK1, COBLL1, TNFRSF13C, TSPAN13, PRICKLE1, KCNG1, CD40, GNG7, BTLA, SPIB, EBF1, CD22, LAMC1, OSBPL10, PMEPA1, TCF4, APOBEC3F, LARGE1, BLK, FCRLA, VPREB3, PNOC, HLA-DOB, TSPAN3, POU2AF1, CXCR5, CD79B, DBNDD1, FCER2, CYB561A3, ABCB4, TCL1A, CD83, CNTNAP2, BCL11A, CD79A, RASGRP3
Column: 13059_2017_1279_MOESM9_ESM.xlsx-Trans_eQTLs_BCM-Unnamed_1
Caption: identified for the viral response module (VRM; Fig. 2a; Table 2). The strongest mQTL, rs18271057**9**  Module trans eQTLs. (XLSX 258 kb)

Genes (22): RNASE3, CAMP, LCN2, DEFA3, PRTN3, ABCA13, MPO, AZU1, BPI, OLR1, COL17A1, PCOLCE2, LTF, ELANE, DEFA4, CTSG, MMP8, SLC2A5, CEACAM6, OLFM4, CEACAM8, RETN
Column: 13059_2017_1279_MOESM9_ESM.xlsx-Cis_Trans_eQTL_NM-Unnamed_1
Caption: identified for the viral response module (VRM; Fig. 2a; Table 2). The strongest mQTL, rs18271057**9**  Module trans eQTLs. (XLSX 258 kb)

Paper: PMC5540552
